Gene lists read by software from the paper's tables and supplementary files (Rummagene). Names were converted to human gene symbols, whatever the organism studied; row order is not kept.

Genes (20): ATM CAT UGT8 QPCT GLS GGCT TAT GGT1 ITGA2B GLYAT SERPINA1 GAA AGT FBN2 SFXN1 GUCY2C PCYT1A CGA TGM2 TSHZ1
Column: ijms-22-09657.nxml--Unnamed_1

Paper: PMC8432194
